Source: Rummagene, which extracts columns of genes from supplementary tables. Genes are given as human symbols even where the study used another organism, and not in the table's order.

Genes (16): CDT1, CREBZF, DACT2, EGFR, FASN, HK2, IGF2BP1, MIX23, MX2, NEDD4L, PIK3CB, PRMT5, STAT3, SYVN1, TPBG, ZFP36
Column: biomolecules-14-00158.nxml-Table_1-Related_Genes_and_Pathways

Paper: PMC10887059
